Gene lists read by software from the paper's tables and supplementary files (Rummagene). Names were converted to human gene symbols, whatever the organism studied; row order is not kept.

Genes (43): AKAP3, AKAP4, ALB, ANGPTL3, AZGP1, CFAP210, CPVL, ELSPBP1, FN1, GSG1, HM13, HSPBP1, HYDIN, KLK3, LGALS3BP, LY6K, MPO, MSMB, MUC6, NEDD8, OPLAH, PIP, PRSS37, PSAP, RASD1, ROPN1B, RPL23A, S100A8, SCAMP2, SCRN1, SEMG1, SEMG2, SERPINA5, SH3GL3, SMCP, SMOC1, SPANXB1, SPATA19, SPRR3, TBCD, TIGD2, UTY, XPO7
Column: fendo-13-852661.nxml--Gene_name
Caption: under-regulated, and 11 up-regulated, in the pool of hypogonadic patients, compared to controls ( **Table 2**)  List of up-regulated and down-regulated sperm proteins in male hypogonadism (n=32 proteins down-regulated; n=11 proteins up-regulated)RASD1PIPMPOALBS100A8LGALS3BPSPRR3SERPINA5UTYSEMG2MSMBKLK3AZGP1NEDD8SEMG1HM13SH3GL3SCAMP2MUC6ANGPTL3HYDINAKAP4PSAPPRSS37TIGD2XPO7AKAP3SMOC1CCDC173TBCDHSPBP1ROPN1BFN1SPATA19SCRN1OPLAHRPL23ASPANXB1SMCPELSPBP1GSG1LY6KCPVL

Paper: PMC9161277
